Paper: PMC8282792
Gene lists read by software from the paper's tables and supplementary files (Rummagene). Names were converted to human gene symbols, whatever the organism studied; row order is not kept.

Column: 41419_2021_3980_MOESM1_ESM.docx-1-Antibody
Caption: the institutional review board protocol approved by Johns Hopkins University School of Medicine (Table **S1**)  Supplementary materials
Genes (14): AKT1, ATF4, ATF6, CPT1A, DDIT3, DEPDC5, FASN, GAPDH, KLHL22, MAP1LC3B, MPO, RPS6, SREBF1, XBP1
